Paper: PMC7277826
Source: Rummagene, which extracts columns of genes from supplementary tables. Genes are given as human symbols even where the study used another organism, and not in the table's order.

Column: Data_Sheet_1.XLSX-up_-_副本-the_DEGs_for_analysis_of_the_whole_three_datasets
Caption: 547 DEGs were obtained, including 118 up-regulated genes and 429 down-regulated genes (Figures 1A,B, **Supplementary Table 1**)  Click here for additional data file
Genes (506): PENK, DNASE2B, NKAIN1, C3orf70, EFEMP1, ASPA, PLA2G7, CAVIN1, ADAMTS5, RND3, AOC3, NRK, TCEAL7, GBP1, SACK1D, IGF1, EGFLAM, TCF7L1, FAM162B, HS3ST3A1, OR51E2, CKM, RIPOR2, RBP4, FBLN5, TMEM45A, PCOLCE2, LRCH2, DUS1L, GPR155, LAMB1, STARD4, FGF2, RASL12, ITM2A, CRACR2B, CYB5R2, PEG3, OR51E1, FAM107A, CXCL13, LPAR1, GPRASP1, ACSM1, TGM4, NT5E, DPYSL2, ARSJ, CAVIN2, IGDCC4, IL13RA2, STAC, SPON1, CRISP3, JCAD, TGFBR3, DSC3, SYNDIG1, TIMP3, PCDH9, CCDC80, BICD1, TWIST1, FAM13B, THBS4, HOXD10, WNT2, TENT5B, FILIP1L, HSPB8, DKK3, IL17RB, WFDC1, LOC728392, ACOX2, S100A6, ANGPT1, GBP2, SRPX, TIMP4, B3GALT2, JAZF1, PNMA8A, MLC1, TDRD1, KIAA1210, PAGE4, KLHL13, RGS7BP, PLA2G4A, CA3, HSPB6, PABPC4L, TRHDE, ADAMTS1, FERMT2, APOF, TMEM178A, ATP1A2, TFF3, TRIM6, DBNDD1, C1S, CLIP4, NAP1L3, EPHA7, GPM6B, CLU, GSTM3, TRIP6, MICU3, SEMA3E, SGCA, COL13A1, CHRM3, TSPAN18, CCND2, GPX8, PLA2G2C, VCL, TMEM35A, SYNPO2, CXCL12, CAV1, KRT23, CLDN8, MEIS2, C8orf88, CLIC6, HSD11B1, GSTM1, NEURL1B, OLFML3, CHGB, HMCN1, EDNRB, ACTA1, PYCR1, GJB1, JAKMIP1, MIPEP, TBX4, SLC8A1, RAB9B, ITGB1BP2, RRM2, MME, IL33, COX7A1, FEV, GDF15, PRAC1, CHRDL1, KCNJ8, MS4A8, HPN, DDIT4L, KCNS3, ACSS3, DUOXA1, RAP1GAP2, LRRN3, ITGA1, SLC14A1, KCNJ3, CH25H, IP6K3, AMIGO2, FLRT3, ELAVL2, CNN1, ZNF516, GATA5, TMEM200B, RAB23, NDNF, POPDC2, PDZRN4, CLIP2, BMP4, CDC42EP3, PNMA1, MYOCD, MELK, TLCD1, KL, GLIS3, FHL2, TMEM45B, DNAJB5, MXRA7, IER3, HLF, GLT8D2, COL4A6, B3GAT1, CYP4B1, LGR6, POPDC3, DZIP1, RSPH9, SCAND3, SLMAP, ATRNL1, LINGO2, IGFBP6, EMP3, NHS, ITPR1, TOX3, TGM3, TRPM4, IRAG1, SNX31, FOXF2, DPT, EOGT, TPM2, CAV2, FBXL22, PPM1E, FLNC, PCDH10, ALDH3B2, PGM5, NTNG2, LUZP2, LMOD1, CYP3A7-CYP3A51P, OGN, ANO5, INSM1, SMR3B, EID3, SLC47A1, FLNA, SYT1, STX19, SCGB3A1, NSG1, SLC38A11, TCF21, MYL9, MAP1B, TSLP, PLCL1, LUM, BCL11A, EPHA2, SERPINB11, NUDT10, CYS1, ZNF536, HOXC4, SCARA3, SLC18A2, PTGS1, SLC7A11, FOXD1, TBX5, PARM1, ODAM, AJUBA, EPCAM, RGS9, GCNT1, TUBB6, DAAM2, FRMD6, H2AC8, PPP1R14A, DAPL1, ZIC2, FBLN2, SLC24A3, NEK5, C12orf56, KRT14, ZCCHC18, ROR2, AOX1, FFAR2, COL2A1, APOBEC3C, TAFA2, SLC6A14, SCRN1, OSR2, SBSPON, SRD5A2, NDC80, SGCB, CTHRC1, MEIS1, KRT5, EPB41L3, STEAP4, EPHB1, AFAP1L2, CCN2, OLFML1, MATR3, PLA1A, C1QTNF7, DNAH5, GATA3, SMOC1, RCAN2, RGN, GPR158, C12orf75, NETO2, FHL1, MYH6, MYH11, ZNF423, DKK1, WIF1, H2AC17, LOC389831, S100A4, LAMB3, SIM2, CYP3A5, SLC16A5, SCGB1A1, LARGE1, FZD7, PTGFR, COXFA4L3, ELL3, RNF112, C7, SYNC, FHOD3, PRR16, BMP5, SERPINF1, CD177, SNAI2, AMACR, SFRP2, PPP1R1A, FAM222A, MAMDC2, SMTNL2, EZH2, ANKRD35, TWIST2, TAFA1, RRAS, UPK1A, TENM2, ID1, CCN1, TMEM47, SDK1, SOWAHA, RBMS3, HMMR, FXYD1, SCUBE2, ID4, SCN7A, NID2, SNX7, DLX1, MYOF, COL6A2, MAL, MYO6, CD200, APCDD1, ADIRF, RNF128, ANGPTL1, GPR87, SLC2A5, AKAP12, ABCC4, EDNRA, GPR160, TMEM158, FABP5, CRYAB, DAB1, GPC6, CFH, AKAP19, TRPS1, DNAJB4, CNRIP1, FXYD6, PYGM, RBPMS2, TRPC1, PTGS2, BDNF, PLBD1, ITIH5, PCSK5, MB, BUB1B, INMT, PPARG, NELL2, ECRG4, EFS, ATP8A2, NDP, IGSF1, DDR2, FRMPD3, CHN1, MAL2, VSTM2L, GPM6A, FBN1, C5orf34, RBFOX3, ME1, DOCK3, ADAM2, HOXC6, SLC39A2, FOXQ1, RHOBTB1, ADGRD1, ASB2, TGFB1I1, RAB40A, GSTM2, RNF180, GJA1, KRT13, TSHZ3, SPOCK3, CGREF1, KCNH8, MCAM, TMEM100, EGF, CPNE5, CPA3, PPP1R3C, VWA5A, CFD, PTGIS, CFL2, PLPP3, ST8SIA1, PRICKLE2, FBXO17, HOXD13, ERG, ID3, TPSB2, DCN, FOXF1, EFEMP2, CCDC136, RARRES2, KLK12, PTPRT, VIT, SLITRK6, PRTFDC1, RAB37, SELENOM, PDGFC, AHNAK2, HSPB3, KCNAB1, SGCG, TCEAL2, GSTM5, GSTP1, PTGER2, NEFH, SEMA5A, ANO4, RGS17, MAMLD1, MMP26, PRIMA1, BEX1, ACTC1, PTGDS, FAT4, RNF175, CCK, SMIM22, PHYHIP, NEXN, UAP1, PLN, CSTA, MYLK, PALLD, PLAC9, CCDC8, CCDC69, RAB17, COCH, MARCKSL1, MSRB3

Column: fonc-10-00809.nxml--Gene_symbol
Caption: were identified as a risk prognostic gene, including BCO1, AP000844.2, ASB9, MKI67P1, and TMEM272 (**Table 4**)  Prognostic value of the seven genes in the PCa patients of the TCGA cohortBCO1BAIAP2L2C7AP000844.2ASB9MKI67P1TMEM272
Genes (5): C7, BAIAP2L2, ASB9, TMEM272, BCO1
